Paper: PMC11070970
Source: Rummagene, which extracts columns of genes from supplementary tables. Genes are given as human symbols even where the study used another organism, and not in the table's order.

Column: DataSheet_1.pdf-0-Antigen
Genes (10): CD96, FASLG, IFNA1, IL21R, KLRK1, NCAM1, PVRIG, SELL, TIGIT, TNF
